Paper: PMC12147598 (part 2 of 3)
Source: Rummagene, which extracts columns of genes from supplementary tables. Genes are given as human symbols even where the study used another organism, and not in the table's order.

Column: mmc2.xlsx-Sheet1-Unnamed_1
Genes (2420): TCEAL5 ETS2 SLC7A6OS LATS2 ENHO UBE2M ECEL1 SLC6A9 SNX7 NEFM RWDD4 ABI3 PLA2G3 HMGN2 CD180 NDUFA5 DUSP26 RIPPLY2 RNF167 RDH16 CCNB1 SERF2 JAG2 RAB11FIP5 AXL PPP4R4 EPN3 ELP3 ARL10 CYP4B1 MANF TSPAN12 ITM2A SSBP2 RASSF10 GABRA2 OSBPL6 TMEM248 SULT2B1 CCKBR SMIM29 ALDH16A1 IFRD1 MTDH MMP16 PTPN1 PLPP1 MAGEE1 KCNJ14 STAT3 MRPL28 NDFIP2 DZANK1 CARS2 RHOC KIFC2 SLC27A3 ETV5 VPS37B CASP4 DIABLO SAPCD2 AOX1 SLC35E3 RHOT1 CBR1 CALB1 TNFAIP8 C2CD2 STAC2 SPI1 PROKR2 PPEF1 IFI44 RASSF5 CMTM7 HS2ST1 MCEE ZBTB11 UBLCP1 PGK1 RIOK3 OTULIN RAB33B GRIN3B GGCT BCL10 NET1 EIF4E3 TSLP NME7 PNP ASPNAT PSMD8 ATF4 CYSTM1 GPM6A DNASE2 TUBG1 RAB18 PJA1 MASP1 LRRC49 CFAP410 PROS1 SLC24A4 GYG1 MANBAL SGPL1 B3GALT5 CTSB CISH CEBPD NUDT16L1 NXPE3 HAX1 SAPCD1 FAM135B SYT4 RET PPP1R18 MED27 ATP5MC3 B2M WDR6 NDUFAB1 GADD45G HCK RSU1 DTYMK LGALS3BP RAB9A MISP3 PSMG3 SCPEP1 SNAPC5 PDE4B COLGALT1 SNPH WDR1 SLCO2B1 TMEM87B CXCL17 ARHGEF25 CPNE4 FOXN3 CAMK2D MTFR1 ADGRG2 ERCC5 TUBB6 PLSCR3 RNF19B VAMP4 ENTPD3 PAQR4 LRRFIP1 PLAUR CCDC175 ARPC5 NDUFA11 SUSD6 ANXA3 PRPF19 SLC7A10 LDLR RITA1 BNIP3 TAF10 AP1S2 FGF21 HNRNPF REX1BD SCX CNOT7 MGP ADAMTS1 FABP3 GNG10 FXYD7 IZUMO1R SLFN13 TAPBP NDUFC1 TMEM38A NDUFB9 WSB2 NCAN MTCH1 CDKN3 NOP14 CYP1B1 AKAP17A SUN2 HAT1 EMC9 COX7B TP53I11 CHN1 BAP1 TMEM119 ISL1 NARF C5AR1 RNF114 ZDHHC2 ANKRD55 NNAT RASSF1 DYRK3 ALOX5AP PLEKHD1 KLF7 PSMD2 EPHB6 COPG2 AP2B1 VAT1 PITPNB KIF3C NFYC PLEC CD74 KCNIP4 ELOA KCTD5 EFNA1 TRIB2 ACYP1 AIFM2 EIPR1 CDC42SE1 HERC1 MXD3 LRRTM1 ENTPD6 MPND UQCRC2 GPR150 TRIM23 PTPN6 FUCA1 ACP2 ESRRG CHL1 PRXL2A CAMK1G MCTS1 KRT26 ITGB1BP1 COX5B PSME2 CDK14 NFE2L2 PROCR FYB1 PTPRA EDIL3 CCDC91 SEC14L1 UBASH3B KTN1 PANX1 ARID5A FABP5 TOM1L2 CD48 PPP2CB ASS1 ATP2C1 FZR1 ST3GAL2 ADCYAP1 RASL11A CCND1 SLC4A1AP PDCL3 MOGAT2 CHODL AVPR1A RARRES2 NPHP1 CLSTN1 TMEM255A RBM11 RASA1 PGS1 CHAC1 MAX PSMG2 NAAA CRLF2 MEGF11 FCER1G CTSH TPBG LSM7 PFKFB3 KRAS MRPS28 LARGE1 DUSP15 MAN1A1 RCSD1 SDHD LCE1F HTR3A B4GALT5 GRIA2 ARPC1B PLOD2 APH1B CDS1 GNB1 AVEN RAB33A EMC3 TRIB1 GPX4 KCNC4 RGS10 FGF13 DNAJC27 ACTB RRP12 TMEM120A HSF4 BOD1L1 PCNX1 ALKBH3 YPEL4 REG3A CTSS ARPP21 MRPS5 AHR RHPN1 FAM117B MAPK1IP1L LAMP2 TPBGL TBC1D10A ZC2HC1A DOK4 VSTM2L KPNA2 UBE2O SSBP3 CPNE3 PLOD3 PCYT2 SRI NCS1 GABRA5 HES6 FLT3 CPNE6 GPR108 TMEM53 CCR5 APLP2 KCNJ12 KCNH2 SYNGR3 ECH1 SERPINA11 GFPT1 HECW1 ANGPTL4 SEL1L3 BCAR1 RNASEH2C ENO1 SPRR1A BANF1 ANKRD1 KRT222 GLRX2 TST SLC2A5 KCNIP3 KBTBD2 REM2 SERPINB2 UQCRB SKAP2 GLE1 SERP1 PDS5B IRAG1 GSTZ1 MRPL55 MSMO1 IDH3G PSIP1 HSD17B7 ARPC2 GADD45B PLD5 PLXNA1 FGF9 SPARC LRRN3 VEZT TGFBR1 MFSD1 LHX4 VAT1L ST3GAL6 PTN MADD RHBDL1 CMTM6 LAT2 ANO3 HEBP1 PTTG1 ALCAM NDUFC2 CFAP36 PLEKHA2 GPRASP2 SQOR PAXX ZFTRAF1 NR2C2AP PLD4 HSD17B10 CERS6 TSPAN3 SP100 ATF3 SLC3A2 CST6 PDP1 ABCD2 ACP6 TUBA8 TIPRL MYADM OCIAD2 CSRP3 TCEAL3 SMAD9 SORBS1 ANKRD34B TNIP2 STAT6 MRPL35 CPD BTBD2 SMAP2 CXCL16 GPR158 PITPNA GNG13 NAGK DRC5 CTNNA2 OTUB2 MCTP1 BLOC1S5 SEC23A TOMM5 YKT6 TNS1 SEPTIN9 NAMPT CCDC28B GGTA1 SPSB1 DGAT2 SCD EFNB2 C1QTNF5 EIF3C CMTM3 FLRT3 KCTD2 LUZP1 BZW1 SPR PCYOX1 ID2 IFT81 CORO6 GNG2 NDUFS4 SGCB RGS4 NDUFAF5 ACVR1 PCDH7 NCOA7 GOLGA7B MDH1 SOCS3 CEP19 MEF2C FUZ MID1IP1 ATOSA KLHDC10 XPNPEP1 LGALS3 DRAM2 RAB3C CRY2 ABCB9 PTPRS XXYLT1 SCN11A PTPRO CLEC7A AZIN1 EGLN2 MORN5 MPC1 STBD1 TMEM126A ALKAL2 CRBN DPYSL3 SLC7A14 CALCA SLC29A4 EGFL7 SYP KCTD10 DCLK1 IQSEC3 CTSF KHK FBXW11 PAK6 STK32A AIG1 ST3GAL4 PIM3 SMIM14 MRPL58 MRPS35 SYT3 SUMO3 PRKACA CCNG1 SRA1 NKIRAS1 UBE2S PSAP VWA5A MSN INCENP PRDX6 LIFR PPP1R1C CAVIN1 IFI30 PPIAL4D DUSP6 MT-CO3 TMEM11 RAP1GAP AP1S1 MMP12 BEGAIN IGSF21 TMEM86A APP PPP1R12A ATP5PD RAB32 PHLDB3 EBP MX1 SPINT2 IQSEC2 SUSD4 SCN9A PARP1 TLR2 CHORDC1 FCRL2 NIPA2 ANKRD33B CNTN4 JUN EZH2 OSTF1 CBX6 MGST2 OAF UCP2 CHST15 TRIP10 ELMO1 PHGDH TPM3 PIP5K1B PELI3 PPP1R36 ABCA1 PLK2 SLC41A2 DPP6 SH3GL2 LARP6 DACT3 SNAPC2 PRRG4 LRRN2 SIPA1L1 MSRB2 ADGRL1 GDPD5 MALSU1 SLC25A33 SLC36A1 SESTD1 KCNN3 HNRNPD CHCHD7 BID RBFOX3 CASP3 HCN1 PPM1F ILRUN CLIC4 RIC8A ASMTL OSGIN2 AKR7A2 HSP90AA1 NPC2 ARFGEF1 HAUS6 EID2 BCL6 LSM2 EIF3J RNF115 CD4 ST3GAL5 DKK3 GDA ARF4 NRIP3 NEK6 SLC19A2 DAP ZDHHC9 CEP63 PDCD6IP ANKRD35 CD300A FPGS TM6SF1 HSPB8 HTR2C U2AF1L4 RNASET2 DUSP1 EIF1B LYN MT3 CCL2 NOP56 B4GALNT1 PLCD4 LTO1 DPYSL2 CIZ1 APOO SYNE4 WDR55 SRP19 CNOT12 HOXC8 OLA1 DPM2 PABPC1 KCNA2 XBP1 GAS6 ABCG1 RIPOR1 TMEM222 AFTPH MRPL2 FAM131C ERP29 GPR19 GOLGA7 LYZL1 DHX16 SRP9 TOR1B TMOD1 PEX19 CEP44 THEM6 GRN PHLDA1 MANEA C2 TM4SF1 BFSP1 GPR88 TPD52L2 MRPL48 NPS FTH1 PNCK PDE1B RPL21 MRPS18A CRYAB IL6 RCAN3 S1PR3 ALDH3B1 SP110 ID3 JKAMP TGM1 HEXIM1 KLF6 CACNG3 MYPOP DYRK2 AK2 FLOT1 PRKAB2 SRGAP1 SSC5D XDH TMED9 SERINC5 PGRMC1 ALAS1 RFK TMEM203 SFRP5 ERC2 PRKAG2 PIGP CRTAC1 THRA HDGFL3 PRKX UCK2 TOGARAM1 PLAT WBP1L KGD4 TUBGCP3 VPS4B KCNK9 EGFL8 SLC10A4 CD40 DHFR CACNB1 MRPL21 ROGDI F10 KCNMB4 IFNGR1 STX1A ARL16 RPL14 CTSZ KIF3B PHYHIPL AIF1 VAMP8 MYH14 RNF208 PATJ CD44 LURAP1L CLDN12 VPS26A KCND3 ACBD3 LAPTM4B RIMS2 ARMCX6 CKLF SEC22B NUPR1 ABHD17B VIM RHBDL3 HSPB1 FTL SLCO5A1 MPV17L SYNDIG1L CNMD AMPD2 PLCD1 SPAG1 ST8SIA5 MPC2 CSNK1E PTMS SLC23A2 TAF11 UBA1 LDHB NEBL LRRN4CL SCAMP5 SH3GLB1 DDA1 CEMIP2 MRI1 CRYL1 PSMG4 RAPGEF4 ASPHD2 TUBB2A PARN IGIP SNCB RALB LCP1 HACL2 TRIM37 REEP4 GLUL TIMM29 ZBED5 MRAS UBE2G2 FBLN5 HMGCR ZDHHC22 NDUFA2 CREM LY86 NDUFV2 IRAK1BP1 CD68 FCGR3A CCDC102A CDC123 SDHA RASL10A BOK EDEM2 LINGO1 AIFM3 TMEM176A YBX3 NABP1 CBLB PLBD2 GOLM2 RAMP2 OMG GAMT NR1D2 CLIP3 GM2A HTR2B NTNG2 COQ3 TSPAN9 ADA CD59 ARFGAP2 ACSL6 RCAN1 ANXA11 MOB3A MRGPRE CBLN2 HAPLN1 CFI NCF4 TMEM50B NUDT14 IGSF3 CAPN5 CYFIP2 EHD3 TNFAIP6 CLCN4 ASIC1 NPTX2 TMEM208 PLAU LEPROT PDGFD DNM3 GLS IDNK PTGES TTC9B EIF4A1 SLC7A7 MYG1 GALR2 NDUFS8 PAQR3 BCAM STAMBPL1 ABHD1 CYFIP1 RIBC1 TXNRD1 NEFL RASSF4 RP9 SELENOM P2RX6 MIGA2 LPCAT2 RPH3A BAG3 SYT12 PTRHD1 MRPL23 RASL11B CSNK1G3 NDUFAF3 SEMA6A AZIN2 KCNH7 TMEM14C TPD52 CD33 ONECUT2 HELQ VWA7 LEMD2 KIF22 INKA2 DGKE ARAP2 POMP SPATA1 SLA NAXE TESC ORMDL2 CHST2 ASTE1 CR1L CCDC152 NDUFAF7 CLU IL27RA RRAD NELL1 BHLHE40 DDAH1 ENTPD4 ACTL6B NSDHL PIGH STK39 PIK3CD UAP1 SHH CHAC2 VSIG10L PITPNM1 HYPK POLR1G RAP1B NFIC UCHL3 SPARCL1 STX7 BDNF ARPC5L KNDC1 FKBP4 RPE RHOB TUBB2B AP2A2 TBC1D1 TRIM15 PLEKHO1 SH3BGR GPR34 TIMM10 UTP23 CRYGA SRGAP3 LRRFIP2 SCN1A DRD2 LSP1 P4HA2 NUDT7 PFKL SLC17A7 UBE2D1 SMARCA2 GALT CIMIP2A OS9 ZYX FLNC KCNK1 OXR1 C1QB AGTPBP1 L1CAM PPP3R1 KCNE3 ATG2A HS6ST1 DMAC1 INAFM1 PDLIM4 SCAMP2 NTSR2 PDCD4 EPN2 TCOF1 DMXL2 POLR3C SLC35E4 IMPDH1 ACOT13 ABHD12 MUSTN1 FEZ1 VSNL1 VKORC1 GSTA3 MYT1L NEFH CCDC126 DEF8 NRSN1 MINK1 PLA2G7 KCNQ2 NFIL3 ARL4A CSF1R METTL9 NRN1 SMDT1 PVR FDX1 SCAMP1 STK38L TP53 SLC25A5 FAIM ZFP36 DOC2A TMSB4X CPT1A FCHSD1 RAC1 CIDEA MOAP1 CCDC160 IGFBP7 TMEM196 IGFBP2 PTPRF ACTG1 SNAP91 NAP1L5 IGSF8 THOC7 LYPD1 GFM1 AK3 PHKA1 GAPT CCDC172 C11orf68 SPTSSB CHGA FABP7 FSTL1 CMPK2 MS4A6A MYO1B MAP1LC3B GFAP CRMP1 RAC3 ARHGAP24 CHRNA1 TMEM43 SDF4 FHL1 DLEU7 PLPP4 SEZ6L2 PRIM1 DTNBP1 PTEN SPHK1 GPR162 SOX11 PCOLCE2 NR1I4 MYO10 ALDH9A1 ABCF3 MRNIP MDP1 FDPS RPL24 RRAS2 NFIA CST3 TCEAL1 MTMR9 BTG1 MCUB SNX1 GADD45A TEN1 CDC25B LRRC4B CYBB MLLT11 TNFRSF21 RAB3A GFRA2 IL10RB GLMP MAPRE3 SH3BGRL USP2 PAICS AVPI1 PRELID3B SCG2 SIRT3 IER3 ATP1A2 IFT43 IFNGR2 SLC12A5 S100A11 PPP1R14B UTS2B HEBP2 TPGS2 IRF8 PHKG2 PDE2A ANO6 KANK4 HK1 DGCR6 CYB561 G0S2 DDT TSPO SLC39A5 RRP9 SLC22A17 EEIG1 CFH HSPH1 NTM ATP11A NDUFB4 CTBS CBFB HSPE1 PARP3 RABL6 MRPS31 GMPR CDH22 RIT2 QDPR SMAD1 CSDC2 TRHR PDZD8 NT5C2 GNG3 MPV17L2 RGS3 RALA JAK2 GTF2I EDN2 HDAC2 IDH1 LIMK2 WBP4 MAP3K3 GPCPD1 CRLF1 NDUFA6 LIMD2 ITPK1 IDS CACNA1G AP3S1 TM7SF2 MRPL33 CHST10 SHISAL2B DCAKD MKNK2 RHOQ SMS TEX9 PHACTR2 HMBOX1 NRXN3 VIP C1QC TRAFD1 EXO5 PXMP4 FOSL1 ACYP2 BASP1 HAMP PFKM FAM110A CALN1 S100A3 MRAP2 TRIM47 ARHGAP15 EVL ITGB2 CTSC HMGN3 MRPL38 AMIGO1 EPHX1 GBX2 DNAJC15 JPT1 PNMA8B ARRDC1 PTTG1IP CD200 DBI HSD17B8 SLC5A7 ZBTB38 MAOA GLRB SLN CSF2RA YPEL3 SMAGP ENO2 PFDN1 EXTL2 GCNT2 HHATL PTPN9 CYRIA FBXO9 NDUFB5 MAN1C1 LGALS1 MAFB PECR CLEC10A TRAPPC4 RAB8A RASSF8 VWA5B2 CRABP2 TMEM192 CACNA2D1 EFR3B CHST12 LRRC42 VCL PYGB SLC16A14 NRIP1 DGAT1 PKIB CISD1 KIF5C EAF1 TTC32 GEMIN7 UNC93B1 CKMT2 CAMK2G AARSD1 GAL CAST CDC42SE2 DNAH17 FLI1 VAMP1 GRK6 ARVCF TMEM179 VGF NOP53 TCEAL6 NR3C1 TTC9 MRPS17 PPCS SYNM DISP2 KCNAB2 HSPA2 ARMC9 TPM4 IL1R1 CPT1C ATP5MC1 MRPS11 PHYH LGI3 GCHFR HCN2 CNST PDK2 OSBPL2 LMO2 GRIA3 SLAMF9 SUMF1 FGF12 MLF2 DAZAP1 RND2 PTGES2 WNK2 PPP1R1A SAMD14 CREB3 LGMN CDO1 ARHGEF4 USP33 CNIH4 PLIN2 CFD CMIP CLIC1 GRB14 LRRC24 WSB1 KLRK1 TUBB4B GSTP1 GABRA1 SLC7A5 NR2F6 MOGAT1 NAA60 CFLAR MKKS OTULINL SAP30 GRIK1 TNFAIP1 DNAJC21 PDPN SLITRK1 PCSK2 MRPL19 BIN2 SMIM8 GABRB1 PLP2 SLITRK3 TRAPPC10 PCLAF PNRC1 ATP5MG ABI3BP TRMT112 UBTD1 VPS29 POMGNT2 TYRP1 VAV3 CLN8 AIP AKAP6 AURKA ARHGAP5 UTRN CDK5R2 CD14 ATP1B3 MAGED2 CHRNB2 PPM1H MAEA AVIL HEY1 BEAN1 ESYT1 P2RY14 HOPX SSX2IP CBX8 PARM1 CLTC TMEM218 KCNMA1 MAPK12 PCDH17 TPRG1L IFFO1 HTATIP2 TCN2 COMTD1 ARMC10 GOLGA4 RPRM OLFM3 ARRDC4 FOXP1 ATPAF1 NDUFA12 AAAS ANK3 IRF5 P2RX5 HS3ST2 BBS2 RELL1 LAPTM4A SLC44A2 NEDD9 TSEN15 SERINC4 LPCAT3 P2RY6 P4HB SIRT5 LRCH4 CELF2 DPP10 MED24 MREG SLC25A25 TLN1 ASPHD1 DNAAF10 MAPRE1 MEIS3 NRIP2 CRIP2 TMEM150C ACSL3 NECAP2 TMEM41A DHX30 LDHA MYADML2 CGRRF1 AMPH CHCHD1 IER5 CDIPT NME1 ADM WASF1 GRSF1 CYB5A ADAM9 RNF157 MCHR1 KRTCAP2 BDH2 AHSA1 SLC39A6 CALCB BLTP3B DGKI PYCARD MMP15 TMEM183A SDR39U1 PF4 RNH1 SLC39A1 PEA15 TWF1 SUCLG1 BCL3 PINX1 PDCD2 INPP5J ACBD4 TTYH3 TSC22D3 NLN PORCN CCNH EIF2AK3 SYNDIG1 SOAT1 SPTAN1 TGIF1 HSBP1L1 CDR2L CAMK1D SEC63 MTMR7 GRWD1 LASP1 PLS3 GPR31 ARMH4 CD84 NR2F2 DDIT3 TOR1AIP1 TBC1D14 PLEK MTPN CBLN1 PJA2 SIRPA IRF9 HIF1A ST8SIA1 ANXA5 GOLM1 BCAN CYBA SSU72 HDAC11 CDH18 PFN2 MRPL57 GNG12 FUNDC2 TUSC2 DZIP1 EIF2B5 PRKAR1B SPCS2 ABHD3 NAA20 TJP1 PLEKHF1 ITM2C SLC1A3 LRRC59 PTX3 IL4R ELF1 UCN SYNGR2 RAB13 ADAM19 APEX1 KCNC3 CYP4X1 ADAP2 RNF7 GCH1 SMYD5 PXK NDUFS3 CHMP1A PTPN2 RASGRF1 ACLY ALKBH5 NOMO1 PKM SLC2A1 TMEM35A SLC25A20 HOXB6 SH3GL3 GPR84 RPS2 GNAI3 IRF2BPL ARG1 RHOF MAP2K6 PLPP5 NDUFB11 PCED1A SCN3B MX2 SNAPC1 DHCR24 SDCBP2 CORO1A APOBEC1 RBM3 NEXN EEPD1 IDH3B INKA1 CRAT NAPB EVA1B NME4 TXNDC5 GNAS HELLS DLGAP3 SMIM3 ACHE PRKAB1 OSTC BCL7B CYTH2 UVRAG RND3 PCBD1 SLC2A3 SAT1 DNASE1L1 ATP6V1A ARHGDIB EIF4EBP1 ABHD4 SELPLG DNAJB4 GPC1 NAP1L3 VSTM2B NUDT22 TRMT2A MMP3 ZFAND5 SAMD9 PPM1J CDC34 CACYBP RALGDS TIMM17A RASD1 OCEL1 CAVIN3 TMEM60 BIN1 ROCK2 NFAM1 PRIMA1 ADGRB2 ABHD6 CD63 BOLA3 PPP1R15A HOXC5 COQ2 NID2 FN3KRP C1S ATP6AP2 MACF1 ADAMTS4 MAP1S SLC9D1 CX3CR1 NECAB3 RAB31 FBXW8 IDI1 NRG1 NUCB2 LDHD CDR2 PA2G4 LRAT CYRIB CARHSP1 ZCCHC12 KCTD13 PAF1 PCLO MRPL42 CHN2 PPP4R1 OSBPL3 YDJC SNAP25 KLHL17 FADS3 TAGLN GFRA3 CAMKK1 SEMA7A FHL2 BCKDHB SMIM18 FAIM2 GPR68 CAMTA1 ZFP91 PTPN5 PRPH ITIH3 POU2F2 FBLN2 HEXA GNGT2 ELL2 SPOCK2 MTAP RTN4RL1 TYROBP ADPRH MGMT ATP1A1 ABCA3 DLST STOML2 RAMAC KYAT1 PIK3CA RAB3IL1 ATP5F1C REC114 NEK7 ENDOG VPS37A RASAL2 PDZD9 TMBIM1 PGM2 SEMA3C MMD KLHDC8B TES KCNA6 CSF2RB TLL1 ATP1A3 EMP3 CARD9 SLC37A4 MRPS34 SPOCK3 TMEM205 EIF2AK2 PDHB CNTN1 PANK4 AGL PLTP FOXH1 DAD1 CPNE8 NPL RELL2 PCBD2 PRMT8 CNRIP1 MICU1 CNN3 PVALB CCT6A PNPLA3 PPHLN1 SLC1A4 YIPF5 SHMT2 ORC2 TUBA1A C3 GATB ZFP36L1 GABRG2 STX8 WASL TSPAN18 CTPS1 CD38 REEP1 PLXDC1 DAGLA LIN7B PRAF2 CLEC12A SIPA1 KLHL24 ERI3 MAP2K1 CACNG2 TMOD2 EHD4 LYSMD2 ALDH3A2 AJAP1 RUNDC3A CD37 MYL12A EXOC5 LMBRD2 RCL1 NDUFS7 ABHD14A CSK SRPK2 IL13RA1 FXYD1 GLIPR1 DYNLT2B SPRY3 ST7 CAMK1 CELF4 DIRAS1 STMN1 ITSN1 FRY RPA1 CSPG5 TIFA MVP GPRC5B CGNL1 TSLIG3A DNAJC6 DTX2 RAB15 SHISA5 PAM16 ATP9B MSTN CLEC2L SPINT1 EHBP1 PGRMC2 HOMER3 PDXP HAS1 PPIL1 ANKRD13D SEMA4F ZNF106 STRIP1 STMN4 AMHR2 ACAT1 HOXC9 IL33 RSPO2 CBARP FBXL15 BEST1 TMEM54 SORD TSPAN2 GSTA4 PHPT1 GLOD4 CXCL13 NDUFAF2 SLC7A6 FAXDC2 MAD1L1 FGL2 MVD CENPN PDGFA RND1 TMEM259 ID4 CSGALNACT1 H3-3A HDHD5 SLC9A1 LPIN1 MAP4K4 DNAJB9 PPP1R14A TMOD3 RGS6 GAP43 COQ8B ATP2B4 SSH1 TGFBI NUDT19 HERC3 PIANP GFM2 TPD52L1 TNFRSF1A KLF10 USP46 TMEM184C CAPG ATP6V1F GPHN CCL27 FMC1 TNNC2 IFITM3 HMGB2 FRMPD1 TTC39B MAPK8IP2 EN1 PRKACB PDLIM1 JAML ANXA2 RPL36A APBB1 RGS1 NKAIN3 ONECUT1 PLEKHA3 HEXB THAP3 SRC ANGPTL2 PDIA5 RIMKLA MRPL12 CFP GPR22 SOX15 TSPAN17 KCNS3 BTG2 DNAJB2 G3BP1 LSM1 CADM1 HRAS SLC4A10 SOD2 EEF2K KRT28 PRXL2C PAK1IP1 NSG1 TRIAP1 MRPL22 SDHAF3 CEP170B TMEM17 PDE1C GIPC2 MAPK3 PTBP1 CDC25C UBE2R2 CDC5L TMEM233 PLEKHB2 CTSL BIRC3 COXFA4 EEF1A1 TPK1 DLGAP4 CIRSR PSMB9 CIAO3 SLC51A NTNG1 FCGR2B TMEM179B SLC27A4 BTBD8 LAMTOR5 BLNK ASAH1 CDKN1A MRPL16 SLC45A1 GPR137 UQCRQ PACSIN1 SPNS2 PTMA BLVRA PTPRN SLIT1 IL24 DBN1 GADD45GIP1 DCN CLMP CLDND1 PCBP2 TSPAN4 DPM1 HTR3B TCIRG1 MEST ABHD8 FRMD3 ACSL4 RNF2 MAN2B1 OTUD6B LYRM7 CSNK2A2 SLAIN2 RAB11FIP4 MYC STX4 NOVA1 SGPP2 ELOVL5 BTG3 NTPCR GFUS RPRML HNRNPA3 HCAR2 TOMM7 ITGA6 DYNC2I2 TEX261 BCAT2 HAPLN4 CORO1B KCNS1 ETV1 CITED2 LRRC73 ZFYVE27 SIX4 CS C1QA MARCKS PRKCE EMC4 MINDY3 TMPO CHD6 TREM2 RTKN CALCOCO1 MRAP UBALD1 RCAN2 AOPEP PLEKHH1 TMEM117 INSIG1 FNDC5 PRC1 HOXD1 CDCA3 PPDPF CDIP1 MFAP3L TXN NDUFA8 FHOD3 PMP22 LCAT SMAP1 TMEM145 JUND NUCB1 ABI1 LEO1 GAS2 NUDT2 PDE6B RBMS3 NUB1 GJC2 MYD88 TSPAN5 NFYB CCDC32 GRIN1 GMFG EPSTI1 RAB9B UST NFASC RPS24 SERINC1 SLC25A29 NAV1 NDUFB10 FCGR1A DYNLRB1 TMEM223 LHFPL1 CSF1 SERPINA1 RNF122 UBE2A ADAM22 NMI HTR1D ATG12 HSPB6 CDHR5 CLYBL CCL7 GLS2 CCDC184 YAF2 PFDN5 NPY CIB2 ELMOD1 KCNG4 RGS2 KCNA1 MED15 CRISPLD2 RPS5 KCNN2 CHRM2 TALDO1 TIFAB FAM234B YBX1 NPTX1 NUDT8 FOLR2 CIAO2A ACSS2 LRPAP1 FN3K LMO4 NRARP DOK3 ATR LAMP5 STK11 MTRES1 DSTN NCDN CRISP3 TIMP1 MBOAT7 TAX1BP3 MAN2A2 POLR3G RPL22L1 RAC2 TOMM34 TRIM65 MRPL37 MGST3 MTUS2 STOM COX6A1 PTP4A1 S100A4 LITAF IFT27 TDRP ZFAND2A CAPRIN2 NDUFA13 AIDA FKBP1A ETFA LPXN KCNAB1 JUNB A3GALT2 CTR9 VSTM2A PRRT1 JUP PSMB8 COMMD3 PRSS12 LSAMP ITGA7 EML2 POLR2J RNF112 LIMK1 ACTR2 STEAP1 NCOA1 TLNRD1 VAMP2 ATP2B3 PGF SLC39A13 HIGD1A IFI35 RHOV TNFRSF12A SOD3 TMEM134 VMA22 NME3 KCTD17 AP4S1 CD55 STMN2 CASP1 ARHGAP9 RGMA PPP1R2 ATP6V0A2 SERINC2 NDUFB3 CLDN4 PLCB4 GPAT4 TIPE2 CD53 UBC COX5A ADAM11 HAPLN2 AP3D1 USF2 HDAC1 CDV3 SLC25A3 RTN4R ITGB1 ENTPD5 DYNC1I1 IPO5 MLC1 STK16 GABBR2 PKIA TNIK SLC14A1 RTN2 LAPTM5 SLC1A1 CFAP20 PPP1R7 NDUFS1 TIMP2 NDRG2 TSPAN13 RAB5IF IFITM10 HPCAL1 PSME1 ALKBH7 SERPINI1 CPSF2 BLVRB MGAT3 KNSTRN HIP1 CHGB TTLL7 CD276 MAP6 TMED3 REG1A KYAT3 SS18L2 LAP3 GLRX5 ARF5 LRRC75B GPR183 AP1AR SERPING1 SH3GLB2 CD7 MEDAG FXYD5 ANKRD46 AKR1E2 IGHMBP2 PRDX3 DTD2 TRPV2 SFXN5 CNBD2 TSPAN31 KCTD3 NACC2 SGPP1 NMB CASKIN1 NDUFB7 RGMB NGFR CAP1 ACAT2 PGP ANKRD52 LAMTOR2 FYN ZDHHC18 RDX NT5E MAP7D1 UFSP1 LDAF1 TLN2 MOB1A CENPU BAK1 MB21D2 JMJD6 ACAN LPCAT4 CXXC5 GNAI2 ZC3H7A AIMP2 ANKRD27 NRG4 MT2A HMGA1 HNRNPL CMPK1 TSPYL4 MBTPS2 COQ10A MAGED1 WASHC4 TSLIG3C SIDT2 GPRC5C PIM2 PIGX CLIC3 ISL2 SNAPC3 SPDYA BCL2A1 DDX24 TMEM25 ALAD PPP1R12C ATP5PO TMX1 ISCA1 PALM2AKAP2 GNB2 CEP120 GRHPR THBD SPRYD3 PIK3IP1 NCKIPSD PLA2G15 ARFIP1 TMEM176B TMEM14A TPH2 ARFIP2 ZMYND8 TCEAL9 CIT LIMS1 GNPDA2 PANK1 CACNB3 HTR2A SBNO2 USP12 GPI RERG PRR13 ATP2A2 SESN1 IBSP ADRA2C ARL2BP CHCHD3 B4GAT1 AP1B1 NINJ2 LMO1 RARRES1 SCG5 RNF128 CELSR2 NDUFS2 FHIP2B CD47 ABLIM2 ARHGAP20 FAM78B PCTP NTS CALML4 TOB1 CWC15 CMC2 CDK5 HMOX1 CIDEC NHERF2 SLC31A2 UNC45A ITPKC SOS1 APOD RAP1GAP2 SCN3A BCAS2 FSCN1 HACD3 UBE2QL1 MAGT1 FGD2
